Paper: PMC13796903
Gene lists read by software from the paper's tables and supplementary files (Rummagene). Names were converted to human gene symbols, whatever the organism studied; row order is not kept.

Column: v1.xml-Table_5-Gene
Genes (9): TOMM40, PRKAR2B, ABCG2, SORCS1, APOA5, SLC2A9, MBP, KIAA1217, UPP2

Column: 41398_2026_4419_MOESM1_ESM.docx-1-Closest_Gene
Genes (7): ZNF608, GUCA1C, RGS7, ASB1, FAM135B, PRPS1L1, FARS2
